Paper: PMC7781289
Source: Rummagene, which extracts columns of genes from supplementary tables. Genes are given as human symbols even where the study used another organism, and not in the table's order.

Column: v1.xml-Table_2-Gene
Genes (5): AHRR, CYP1A1, GFI1, MYO1G, RUNX1

Column: v1.xml-Table_2-Gene_1
Genes (6): AHRR, CNTNAP2, CYP1A1, GFI1, MYO1G, TTC7B
